Paper: PMC12594915
Source: Rummagene, which extracts columns of genes from supplementary tables. Genes are given as human symbols even where the study used another organism, and not in the table's order.

Column: mmc1.pdf-2-ACER2
Genes (17): CBR3, CERS4, CERK, CERS1, SGMS1, SPTLC3, ACER2, CDR2, ACER1, B4GALT5, CERS5, CERS6, DEGS1, CERS3, CERS2, SPHK1, DEGS2

Column: mmc1.pdf-3-DEGS1
Genes (22): SGMS1, SGPL1, KCTD3, SPHK1, SGPP1, HKDC1, SPTLC3, DEGS2, SMPD3, SGPP2, TOPBP1, SGMS2, SEMA4F, SPTLC1, SAMD8, SMPD1, ST3GAL5, KDSR, SPTLC2, EDA2R, MAPK7, SMPD2

Column: mmc1.pdf-4-TOPBP1
Genes (18): SPHK1, SGMS2, SGPL1, CBR3, SGPP2, CERS6, ACER1, CERS1, SGMS1, TTC39A, ZDHHC2, MAPK7, UGCG, TOPBP1, SMPD1, ACER2, DEGS2, SPTLC3

Column: mmc1.pdf-5-CERS6
Genes (20): SGPP2, HKDC1, CBR3, TOPBP1, CERS2, ACER1, ACER2, CERS3, SMPD1, SPTLC3, B4GALT5, CERS1, MAPK7, SGMS2, SPHK1, SGMS1, DEGS1, DEGS2, CERS6, SGPL1

Column: mmc1.pdf-6-MAPK7
Genes (22): ACER1, TOPBP1, SGMS1, CERS6, SGPP2, SMPD1, B4GALT5, CDR2, SAMD8, CERS3, CBR3, CERS1, UGCG, SPHK1, SPTLC3, DEGS2, SGPL1, SGMS2, DEGS1, CERS5, ACER2, CERS2

Column: mmc1.pdf-7-DEGS2
Genes (22): EDA2R, TOPBP1, SPTLC3, SGPL1, ST3GAL5, SMPD1, KDSR, SGPP1, SMPD2, UGCG, HKDC1, SPHK1, SMPD3, SAMD8, SGPP2, SGMS1, SEMA4F, KCTD3, ZDHHC2, SPTLC2, SGMS2, MAPK7

Column: mmc1.pdf-8-ZDHHC2
Genes (21): DEGS2, DEGS1, HKDC1, ACER1, SGPL1, UGCG, ACER2, SGPP2, CBR3, SMPD1, CERS1, MAPK7, TOPBP1, SAMD8, B4GALT5, CERS3, SGMS1, SPTLC3, SGMS2, CERS6, SPHK1

Column: mmc1.pdf-9-ACER1
Genes (19): SGPL1, ACER1, MAPK7, CERS1, CBR3, SAMD8, SGPP2, SPTLC3, ACER2, DEGS2, HKDC1, SGMS1, CDR2, SGMS2, TOPBP1, B4GALT5, SMPD1, CERS6, SPHK1

Column: mmc1.pdf-10-CDR2
Genes (22): CERK, HKDC1, SMPD2, SGPP2, CERS1, CERS3, EDA2R, SMPD1, SMPD3, MAPK7, DEGS2, SEMA4F, SGPP1, SGMS1, KCTD3, CERS5, SGMS2, CERS6, KDSR, CERS2, SGPL1, DEGS1

Column: mmc1.pdf-11-SMPD3
Genes (22): DEGS1, CERS2, B4GALT5, CERS1, SPHK1, SPTLC3, SAMD8, ACER2, ZDHHC2, CERS3, DEGS2, HKDC1, CDR2, ST3GAL5, TOPBP1, UGCG, MAPK7, SGMS1, SPTLC2, ACER1, CBR3, CERS6

Column: mmc1.pdf-12-SGMS1
Genes (18): TOPBP1, ACER1, SPTLC3, CERS6, ACER2, CERS1, DEGS2, CERS3, SPHK1, CBR3, B4GALT5, SGPL1, SGMS2, SGPP2, UGCG, SAMD8, SMPD1, SGMS1

Column: mmc1.pdf-13-DEGS2
Genes (18): MAPK7, SPTLC3, UGCG, SAMD8, HKDC1, SPHK1, SGPL1, SGPP2, ACER1, CERS1, ACER2, CERS6, SMPD1, B4GALT5, SGMS1, TOPBP1, SGMS2, CBR3

Column: mmc1.pdf-14-CBR3
Genes (22): SGPL1, SMPD1, CERS3, KCTD3, DEGS2, SEMA4F, SGMS2, SPHK1, SPTLC3, CERS6, CERS2, SAMD8, DEGS1, HKDC1, CERS1, SGPP2, MAPK7, SGMS1, SMPD2, TOPBP1, CDR2, CERS5

Column: mmc1.pdf-15-TOPBP1
Genes (18): SGMS2, SMPD1, SGMS1, ACER2, UGCG, SGPP2, SPTLC3, SAMD8, CBR3, CERS1, TOPBP1, B4GALT5, ACER1, DEGS2, CERS6, SPHK1, MAPK7, SGPL1

Column: mmc1.pdf-16-CBR3
Genes (22): SMPD1, CERS2, SGPP2, MAPK7, DEGS2, SAMD8, ACER1, CERS6, SGMS1, SPHK1, DEGS1, SPTLC3, CERS5, ACER2, CDR2, CERS1, CERS3, SGPL1, HKDC1, TOPBP1, SGMS2, UGCG

Column: mmc1.pdf-17-ACER2
Genes (22): CERS6, SGPP2, CDR2, KCTD3, SGMS2, SGPL1, DEGS1, DEGS2, SEMA4F, B4GALT5, MAPK7, CERS5, CERS2, HKDC1, CERS3, CBR3, CERS1, EDA2R, SMPD1, SGPP1, SGMS1, SMPD2

Column: mmc1.pdf-18-SMPD2
Genes (17): SAMD8, CBR3, B4GALT5, DEGS2, UGCG, SPTLC3, ACER2, CDR2, SPHK1, ACER1, SGMS1, CERS3, CERS1, CERS2, CERS5, CERS6, TOPBP1

Column: mmc1.pdf-19-CERS5
Genes (19): ACER2, SGMS2, SGPL1, TOPBP1, DEGS2, CERS6, MAPK7, SGMS1, HKDC1, SGPP2, DEGS1, SMPD1, SAMD8, SPHK1, KCTD3, SPTLC3, CERS1, UGCG, ACER1

Column: mmc1.pdf-20-DEGS2
Genes (14): CDR2, SGPL1, SMPD1, SGMS1, CERS1, ACER1, CBR3, SPTLC3, CERS6, DEGS2, ACER2, SPHK1, MAPK7, B4GALT5

Column: mmc1.pdf-21-CERS1
Genes (22): SAMD8, CERS5, SEMA4F, UGCG, DEGS1, HKDC1, SMPD2, SPHK1, SMPD1, SGPL1, SGPP2, CERS3, SPTLC3, CERS6, EDA2R, SGMS2, DEGS2, KCTD3, MAPK7, TOPBP1, SGMS1, CERS2

Column: mmc1.pdf-22-UGCG
Genes (13): SGMS1, TOPBP1, ACER2, SPHK1, ACER1, MAPK7, DEGS2, CERS1, SGMS2, SGPL1, SPTLC3, SMPD1, CERS6

Column: mmc1.pdf-23-SPTLC3
Genes (22): CERS3, SMPD1, CERS6, SGMS2, SGPP2, HKDC1, CDR2, B4GALT5, DEGS1, SAMD8, CBR3, SEMA4F, ACER2, DEGS2, CERS5, KCTD3, SGPL1, SGMS1, CERS2, ACER1, MAPK7, CERS1

Column: mmc1.pdf-24-SMSr
Genes (22): CDR2, CBR3, EDA2R, ACER2, CERS6, KCTD3, CERS3, CERS1, SPTLC3, UGCG, MAPK7, TOPBP1, CERS2, DEGS2, B4GALT5, KDSR, DEGS1, SEMA4F, CERS5, ACER1, SPHK1, HKDC1

Column: mmc1.pdf-25-SEMA4F
Genes (22): MAPK7, SMPD1, CERS1, SPTLC3, TOPBP1, SGPP2, ACER1, UGCG, DEGS2, ST3GAL5, SGPP1, CERS6, SGPL1, SGMS2, ZDHHC2, B4GALT5, SGMS1, SMPD2, ACER2, SAMD8, SPHK1, CBR3

Column: mmc1.pdf-26-MAPK7
Genes (19): SPTLC3, SGMS2, CERS4, CERS1, ACER2, CERK, SGPP2, CBR3, CDR2, B4GALT5, ACER1, CERS2, SGPL1, TOPBP1, CERS3, ACER3, SPHK1, SMPD1, SGMS1

Column: mmc1.pdf-27-CERS4
Genes (22): MAPK7, SGPL1, KDSR, SMPD2, EDA2R, SAMD8, SPTLC2, SPTLC1, KCTD3, SGPP2, DEGS1, SEMA4F, DEGS2, SGPP1, SPHK1, SMPD1, SGMS2, CERS5, SMPD3, CERS6, HKDC1, SGMS1

Column: mmc1.pdf-28-SPTLC2
Genes (22): DEGS2, ST3GAL5, CERS2, CBR3, ACER1, CERS3, DEGS1, TOPBP1, CDR2, ZDHHC2, ACER2, CERS1, CERS4, B4GALT5, HKDC1, TTC39A, UGCG, CERS5, SPTLC3, CERK, EDA2R, CERS6

Column: mmc1.pdf-29-HKDC1
Genes (22): SEMA4F, SAMD8, SGPP1, UGCG, SMPD3, ACER1, TOPBP1, SMPD1, KCTD3, SGMS1, SGPP2, SGPL1, KDSR, SPTLC3, SGMS2, MAPK7, SPHK1, ST3GAL5, SPTLC2, ZDHHC2, SMPD2, ACER2

Column: mmc1.pdf-30-ACER2
Genes (22): SEMA4F, KDSR, MAPK7, SGMS1, CERS2, HKDC1, SGPP1, KCTD3, CBR3, CERS3, SGPL1, CDR2, SMPD1, B4GALT5, CERS5, SGMS2, SGPP2, CERS6, EDA2R, DEGS2, DEGS1, CERS1

Column: mmc1.pdf-31-SMPD1
Genes (19): SPHK1, SPTLC3, ACER2, UGCG, SAMD8, CERS2, SGMS1, CERS1, ST3GAL5, B4GALT5, TOPBP1, CBR3, CDR2, SMPD2, ACER1, SMPD3, CERS3, CERS5, ZDHHC2

Column: mmc1.pdf-32-CERS5
Genes (22): HKDC1, SGMS1, TOPBP1, DEGS2, SGPL1, ACER1, UGCG, DEGS1, SPTLC3, SGMS2, SAMD8, SGPP2, MAPK7, EDA2R, SGPP1, SMPD2, CERS6, KCTD3, KDSR, SEMA4F, SPHK1, SMPD1

Column: mmc1.pdf-33-ACER1
Genes (20): SMPD1, SGMS1, CERS4, MAPK7, SGPL1, SPHK1, ACER1, SPTLC3, CERS6, CBR3, SGMS2, CERS5, CERS2, CERS3, B4GALT5, ACER2, CERK, CDR2, CERS1, DEGS2

Column: mmc1.pdf-34-CERS5
Genes (22): SMPD1, SGMS2, SPTLC3, KDSR, EDA2R, SGPP2, SGPP1, DEGS2, SMPD3, SAMD8, SMPD2, KCTD3, DEGS1, SPTLC1, SGPL1, MAPK7, SPTLC2, SPHK1, CERS6, HKDC1, SEMA4F, SGMS1

Column: mmc1.pdf-35-SPTLC3
Genes (22): SGMS1, ZDHHC2, MAPK7, CERS1, UGCG, SPHK1, CERS3, SMPD1, B4GALT5, ST3GAL5, HKDC1, SGPP2, CBR3, SGMS2, ACER1, DEGS2, SGPL1, SAMD8, TOPBP1, ACER2, SPTLC3, CERS6

Column: mmc1.pdf-36-SPTLC3
Genes (22): DEGS1, SGMS1, HKDC1, ACER2, SGPL1, KCTD3, B4GALT5, CBR3, CDR2, CERS6, EDA2R, DEGS2, ACER1, SEMA4F, CERS1, CERS5, TOPBP1, CERS2, SGMS2, KDSR, CERS3, MAPK7

Column: mmc1.pdf-37-SGPL1
Genes (10): SPTLC3, SGPP2, SGPP1, SAMD8, SMPD2, UGCG, TOPBP1, ST3GAL5, SMPD1, SPHK1
